Paper: PMC13222223
Source: Rummagene, which extracts columns of genes from supplementary tables. Genes are given as human symbols even where the study used another organism, and not in the table's order.

Column: sj-pdf-3-car-10.1177_19476035261455413.pdf-0-Gene; sj-pdf-3-car-10.1177_19476035261455413.pdf-0-Gene
Genes (11): ADAMTS20, APOD, CNDP1, HIP1, DCD, PROX1, MUC5B, PPP1R16A, DIAPH1, ARHGAP42, C9

Column: sj-pdf-4-car-10.1177_19476035261455413.pdf-0-Gene; sj-pdf-4-car-10.1177_19476035261455413.pdf-0-Gene
Genes (18): RIF1, PRR19, HOMER1, C8A, LMTK2, ZBTB46, TTR, COG3, CCDC110, KRT5, ORM1, TMEM198, ORM2, NELFB, PPARG, PTPRC, HPR, FGA

Column: sj-pdf-4-car-10.1177_19476035261455413.pdf-1-AMBP; sj-pdf-4-car-10.1177_19476035261455413.pdf-1-AMBP
Genes (20): NKX1-1, MNAT1, TUBGCP2, MASP1, CYP7A1, SLC38A7, KCNG1, INF2, LSS, SHROOM3, S100A12, CDCP1, ZSWIM9, PIK3CA, PPP1R16A, FRYL, PRSS35, CNTNAP4, CHRM3, ZNF618

Column: sj-xlsx-6-car-10.1177_19476035261455413.xlsx-Serum_proteomics-Unnamed_3; sj-xlsx-6-car-10.1177_19476035261455413.xlsx-Serum_proteomics-Unnamed_3
Genes (698): ORM1, AIMP1, DDX55, APOC4, TBC1D17, HPX, DCHS2, KIAA0232, TRMT44, MUC3B, PLPP4, CPB2, CD5L, PGAP1, ATG2B, TSSK1B, TBC1D2, VPS26B, STRN, AGT, ABHD12, CCDC13, PDE4C, APC, UACA, AMBP, DHX58, C8A, C4A, SERPINF1, P2RY14, AHDC1, SAA4, OGT, SCAP, FHOD1, DOCK3, CCDC142, TRAM2, S100A12, CSMD3, NRAP, MAP2K7, ERAP1, SLC41A3, ANO2, TBC1D30, PPP1R15B, ZGPAT, CGN, C1QA, ZNF618, HGFAC, MUC16, HPR, LRG1, PCID2, RIF1, CALHM3, WDR11, APOC3, ZSWIM9, ABHD12B, ZMYM2, MCU, MASP1, FLNC, CHMP4C, PLTP, SERPINA3, ANGPTL5, F11, CRP, CEP57L1, EXT2, ETAA1, DYNC2H1, PON1, PTAFR, CLEC3B, CSTF3, MYO7A, FXN, ACSBG1, COL22A1, MOGS, PIK3CA, MRPL19, BEST4, ABCA1, PNPLA8, CCDC180, PZP, PKHD1L1, ZXDA, ZNF287, GPLD1, SERPINA5, QRICH2, CFI, APOA2, CNTNAP4, SERPINC1, ATL1, SPHKAP, TRMT61B, VPS18, GRID1, YEATS2, C4BPA, C3, SPEM3, RPGRIP1L, MLLT1, ARHGAP32, CCDC178, C8orf34, MYO7B, CNGB1, A1BG, GUCY2D, CARD9, TMEM198, NSMCE3, BCHE, COG3, NUP133, RING1, HYI, CCT3, GIT1, IGLL1, ZNF555, KIFAP3, F10, ZBTB47, ERO1A, S100A8, SGPL1, HSP90B1, S100A9, PPIP5K2, ITIH1, C8B, CDCP1, WNK1, APMAP, MDN1, FRMD4B, FAM162B, ASB5, PCNT, CGA, PROZ, USP1, GABRA4, ATG16L1, ZNF677, EPHA7, POLA1, FCN3, KCNN2, MIA3, C8G, TTC38, CLU, FAM50B, ZNF169, KNG1, MSR1, CRTAC1, MCCC1, TSGA10IP, C18orf63, FGD1, KIF2B, MYH11, VTN, PRG4, PDE6C, ROBO1, DNAH2, THAP3, TMEM68, ACSBG2, ZNF570, CDC5L, TMEM102, NIBAN1, MATN1, PDE1C, TECR, PSMC2, PPP1R16A, FBXO10, APOM, YME1L1, AGAP3, XRN2, TMPRSS6, TIMD4, MIS18BP1, ARHGAP42, DTD2, GCN1, CBR4, TACC2, TOR1A, POLR1C, EFCAB5, TUBGCP2, NPC1L1, FGB, PHLDB2, CTTNBP2, DNMT3A, C1R, ACAP3, AASS, PTCH2, SELENOP, CISD2, MTHFD2, DST, ZGRF1, AQR, EHD1, CSNK2B, RGSL1, FGG, ANAPC1, PLCH1, APOA1, EPS8L2, L1TD1, EML5, SERPINA4, WAPL, FRY, RBBP8, MRPS34, SLC24A1, BRME1, DYNC1H1, APCS, CD14, NEDD4L, ZNF84, NUP50, LGALS3BP, TET2, SPAG9, HERC2, ARAP3, FAM3D, ATRN, PIGN, RHPN2, KIF1A, HOXC11, SMC3, PPBP, RHBDF2, NUMA1, CENPQ, GCKR, TSSK4, TLR5, MICAL2, ITIH4, MNAT1, GSN, SERPINF2, DCD, KRT1, CES5A, CFB, AFM, SPTLC3, NEU2, LEKR1, CCAR1, SOWAHB, CCNA1, TDRD7, GET4, PRELP, C2orf78, KLKB1, PROS1, IQCM, KLHL32, THAP5, MORF4L2, APOL1, SBF1, KRT2, HBA1, NFRKB, NKX1-1, KBTBD11, PCDH12, MTMR3, KRT10, TOM1L2, USP48, CACNA2D1, APOF, HIP1, HIF1A, ARHGEF37, SERPINA1, B4GALT4, CHST13, APOH, THBS1, GC, SRSF11, BIK, AKAP6, SAA1, NCOR2, ZNF292, ZNF200, FREM3, PHF2, LIPJ, CFD, GPR151, THAP4, RNF213, CPEB2, JAK2, CCDC150, ERN1, FAM187A, PLIN1, SPATA1, CELSR1, TULP2, PUS10, PECR, HMGXB4, PRR19, MOB3B, PASK, KBTBD13, MTOR, CEACAM8, IFNW1, DNAJC25, IGFALS, ART3, ABCC12, CCT8, SELENBP1, AHNAK2, SLC22A14, BTD, ADGRA2, STK3, COX18, DNAAF4, F5, CLIP2, F13B, DGKE, KIF16B, APOC2, APOA4, PHEX, MRPS7, TMF1, MAP2K3, JCHAIN, CUBN, ZFP69, FRYL, ANO8, KIF20A, B3GNT2, COG5, GNL2, LSS, SAMD11, CP, PATZ1, DNAH9, KDM5D, FARP1, OPTN, FMOD, F9, ACAN, CAPN3, MRE11, KCNT1, FGA, PDZD4, TMEM60, DNMT3L, CNDP1, PFKP, SLC38A7, PLD2, ABCA12, COL12A1, TMED7, HRG, TTLL2, PPIL4, ANKRD17, ITIH2, VARS1, HINT2, PIGB, APOE, FSBP, ICA1, AKAP13, RORC, KCNG2, PGLYRP2, PTGDS, TMEM17, PLPP7, KDF1, USP8, ZNF609, LBP, LMOD3, KCTD19, INF2, F12, SERPIND1, ASCC3, FAM221B, IL21R, KRT31, ZBTB5, AHSA1, NOP58, PRSS35, ADIPOQ, TTC8, NPIPB11, LUM, LMTK2, ORM2, SPATA31H1, SELL, DCAF8L2, LCAT, RUVBL1, VWF, HDAC7, GOLGB1, SAXO5, KRT82, HYAL3, PBDC1, RBP4, SHB, UGT8, ABCC2, GOLGA4, KRT5, ITIH3, CASS4, MINDY2, PROC, DRC1, RTN4, MUC5B, C1QC, LPA, MKI67, PLCG2, ITGA6, CDK1, PON3, MUC19, KRT36, DUOX1, ABCG1, LMNB2, RRN3, TNRC6C, UBN1, C4B, C7, ZBTB46, GPX3, OBSCN, DNAAF2, AZGP1, ITGA8, F13A1, C5, SEMA3A, UBQLN3, GABPA, USP44, C1QTNF9B, C6, BECN1, KRT9, MAGEB6B, HOMER1, CIC, PLG, MLF2, SIPA1L2, FAM13A, LGI4, AREL1, DENND4A, MTMR4, CEP162, BOD1L1, NPHP3, APOB, A2M, MBL2, KRT33B, PSORS1C1, PI4K2A, SPEF2, PLEC, ALB, EPS15, NEB, RYR3, GCSAM, TTN, KNSTRN, CGNL1, HECW1, ARL10, KCNG1, ALS2CL, CRY1, TSPAN14, PPP4R1, MKKS, CCL27, NBAS, PTPRO, KRT35, AMMECR1L, ENO4, APOD, IPMK, DZIP1, CATSPER2, SERPINA7, PTPRC, ASH1L, MYO15A, C1S, APOC1, GBP4, GEMIN4, PXYLP1, MGAT5, DNAH7, KLHL10, CDH10, FAT4, STXBP5L, MPND, SHBG, AHSG, ANO10, S100A16, RASSF6, FANCA, PCYOX1, KRT79, ATG5, NELFB, CER1, IGSF9B, HCRTR1, FBLN1, DHX34, TRIM6, BCLAF1, SLC22A4, MYRIP, GRINA, MAN2B2, THOC3, C2, ZZZ3, TCIRG1, FN1, FGD6, EXOC7, ATAD2, CRISPLD2, UBE2U, ACADSB, PROX1, ITPR3, TTR, CCNB1, RPF2, JAG2, CCDC110, HAPLN3, FERMT2, FETUB, CEP350, SLC35A3, KRT32, SYNE1, DGKI, KRT6A, USP15, FMNL3, ABCD1, PPARG, IFNA2, ACSM1, FCN2, TRERF1, SCLT1, ATP1B4, TRPM6, SLC15A2, SIRT6, SCAF11, SHROOM3, SERPING1, ITPR1, ECT2L, KRT85, C9, LOXHD1, TRPV3, TF, ENAH, ECM1, CACYBP, KIAA1958, SHANK1, SERPINA10, INPP5D, CPN2, PPFIA2, PPP1R9B, ADCY8, HEATR1, WDHD1, RNF216, CYP7A1, GMDS, AP3B1, ZHX3, NOP14, CPN1, SULT1A1, ZNF234, CHD7, CHRM3, SERPINA6, C4BPB, CD44, TTC1, KRT14, C1QB, GRIN2A, CDC25A, KRT16, POSTN, HBB, HP, PRKG1, CYB5D2, CFH, ADAMTS20, RPS6KC1, BGN, F2, ADRB2, PLEKHA1, TSHZ3, C1RL, ZNF749, DHX9, DNAJC12, GSS, DIAPH1, CDH2, ADARB1, TGFBI, HABP2
